Source: Rummagene, which extracts columns of genes from supplementary tables. Genes are given as human symbols even where the study used another organism, and not in the table's order.

Genes (696): ABAT, ABL1, ABR, ACD, ACP3, ACTG1, ADA2, ADAMTS2, ADGRD1, ADORA2A, ADORA2B, ADPRHL1, AGAP2, AGBL3, AJUBA, AMN, ANAPC4, ANK3, ANKFN1, ANKRD11, ANKRD13D, ANKRD33B, ANKRD63, ANKRD9, ANO9, ANTXR2, ANXA5, ANXA8L1, AP2S1, AQP6, ARFGAP2, ARHGAP22, ARHGAP45, ARHGDIB, ARHGEF16, ARHGEF25, ARHGEF3, ARID3A, ASCL2, ASCL4, ASIP, ASPA, ASPSCR1, ASZ1, ATF7IP, ATG16L2, ATP2A3, ATP5MJ, ATP6V0A4, ATP6V1G2, ATP6V1G3, AURKAIP1, AXIN1, AXIN2, B4GALNT4, BAIAP2, BATF, BCL11A, BHLHE40, BID, BIN1, BMERB1, BMP3, BMP6, BMP7, BMPER, BST2, BTBD18, C10orf105, C16orf54, C16orf95, C19orf25, C1GALT1, CAPN2, CARD14, CARMIL2, CARNMT1, CASP4, CATSPERQ, CBFA2T2, CCDC34, CCDC85B, CCDC88B, CCDC88C, CCN1, CCN4, CCT4, CD37, CD47, CDC20, CDC34, CDC42EP1, CDC42EP5, CDCA3, CDH12, CDK15, CDK6, CENPS-CORT, CFAP418, CFAP45, CFAP46, CFAP73, CGNL1, CHRNB3, CHST12, CILK1, CLDN17, CLDN19, CLDN23, CLDN25, CLDN6, CLEC12A, CLEC1A, CLIP4, CLPP, CLXN, CNGA3, CNIH3, CNOT12, COL11A2, COL26A1, COL4A1, COL6A2, COL6A3, COL7A1, COL8A2, CORO1A, CORO1B, CPA1, CPA2, CPT2, CR2, CRB3, CRIM1, CSTPP1, CTNNA3, CTNND2, CTTN, CYBC1, CYP26A1, CYS1, DACT2, DAP, DAPP1, DCAF12, DCLK2, DDR1, DDR2, DDX1, DEF6, DENND1C, DGUOK, DHCR24, DHFR, DIXDC1, DLGAP2, DLX6, DMRTA2, DMRTC2, DNAI2, DNAJC11, DNM3, DOCK4, DOCK8, DOK2, DPPA2, DPPA3, DPPA5, DPYD, DRAP1, DRD2, DRD4, DUSP1, DUSP5, DYRK1B, EEF2K, EFCAB11, EFNA2, EFNB2, EIF5A2, EIPR1, ELMO1, ELOB, ENO4, EPAS1, EPHA2, EPHA4, EPHB3, ERRFI1, ESR2, ESRP2, ETS1, ETV6, EVI2A, EVI5L, EVX1, EXPH5, EZR, F10, F2RL2, FAM107B, FAM110B, FAM151A, FAM180B, FAM219A, FAM220A, FAM241B, FAM50B, FAM89A, FBLN1, FBN2, FBXO4, FCHO1, FFAR2, FGD4, FGF18, FGF3, FGFBP3, FGFR3, FHAD1, FIGNL1, FOXP2, FRK, GAB1, GADD45A, GADD45B, GALE, GALNT2, GARIN4, GAS2L1, GATA3, GDNF, GJA10, GJA5, GJC2, GLI2, GNA12, GNA13, GNG7, GOLGA6A, GOT1, GP1BB, GPNMB, GPR33, GPR37L1, GRAMD2A, GRB10, GRHL2, GRK6, GRM4, GRM7, GTF2F2, GUCA1B, GZMB, H3C6, HAND2, HAVCR2, HCAR1, HDAC4, HEG1, HERC3, HEY1, HIC1, HILPDA, HIPK1, HIVEP2, HK1, HLA-DOA, HMSD, HOXA2, HOXA3, HOXA7, HPN, HS1BP3, HS6ST1, HSD17B1, HSF2BP, HSPA1A, HTRA1, IBTK, ICAM3, ICOSLG, IFFO1, IFIT2, IFNAR2, IGDCC3, IL17D, IL17RE, IL18BP, IL21, IMMP2L, INAVA, ING5, INTS8, IQCC, IRAG1, IRF2BPL, IRGM, IRX2, IRX4, ITGA6, ITGB6, ITIH5, ITPKC, ITPR1, ITPRIPL2, IVNS1ABP, JARID2, JUN, KAZN, KCNK9, KCNMA1, KCTD13, KCTD15, KIAA0040, KIAA0930, KIF13B, KIRREL1, KITLG, KLF6, KLHDC4, KLHL12, KLHL30, KLHL31, KRTAP5-6, KRTAP9-7, KTN1, LAG3, LARGE2, LARP1, LARP4B, LDB3, LDLRAD1, LFNG, LHPP, LIF, LIPH, LIPK, LMF1, LMNA, LMNB1, LMNB2, LMO7, LMOD1, LMOD2, LPXN, LRAT, LRCH1, LRCOL1, LRFN1, LRFN5, LRMDA, LRP5, LRRC26, LRRC43, LRRN1, LRRN3, LRRTM2, LRTM2, LSM2, LSP1, LTB4R, LTBP4, LTV1, LUC7L, LYL1, LYPD6B, MAB21L2, MAB21L4, MACF1, MACROH2A1, MAFK, MAN1C1, MAP1LC3A, MAP3K11, MAP3K8, MAP4K1, MAPK10, MARCKS, MASP1, MAST3, MBP, MCF2L, MCUB, MEDAG, MFSD6L, MGST1, MICB, MKLN1, MLLT10, MLNR, MMP10, MN1, MPRIP, MRC2, MRPL36, MRPL45, MRPS15, MTCL2, MTFR2, MTMR10, MTMR2, MYLK3, MYO1G, NAALADL2, NDRG1, NEDD9, NEUROD1, NEUROG2, NFAM1, NFATC1, NFATC4, NFKB1, NFRKB, NHP2, NIBAN2, NIPA2, NKX2-3, NOSTRIN, NR1D2, NR2F2, NRXN2, NSA2, NT5E, NUAK2, NXN, OCIAD2, OR10G7, OR56A1, OR5B21, OSGIN2, OSM, OSR2, P2RX1, P3H4, PAG1, PALLD, PANK4, PARP12, PARP4, PARS2, PCBP1, PCDHGC5, PDE4B, PFKFB3, PFKP, PFN3, PGM3, PI4KB, PIGB, PITX1, PKDCC, PLAGL1, PLAU, PLCH1, PLCL2, PLEC, PLEKHF2, PLG, PLXNA2, PLXND1, PNMA2, POLG, POU2AF2, PPFIA3, PPP1CB, PPP1R11, PPP1R18, PPP1R9A, PPP6R1, PPT2, PRCD, PRKCB, PRKCZ, PRND, PROK1, PRPF18, PRRT3, PRSS16, PSMB8, PSORS1C2, PTDSS1, PTDSS2, PTK7, PTPRCAP, PTPRJ, PTPRR, PTTG1IP, QKI, RAB11A, RAB11FIP3, RABAC1, RARA, RASAL3, RAVER1, RB1CC1, RBM47, RBMS1, RCN1, RELT, RETREG1, RFFL, RFLNA, RGR, RGS14, RGS19, RGS5, RHBDF2, RHOH, RIN2, RNF7, RNLS, ROPN1, RORA, RPL23, RPS15A, RPS8, RREB1, RSPH6A, RTN4RL1, RUNDC3B, RUNX1, RUNX1T1, RUNX3, RYBP, S1PR4, SALL4, SAMD4A, SAPCD1, SBK1, SCN11A, SDK1, SECTM1, SELENBP1, SELPLG, SEMA3C, SETMAR, SGIP1, SH3BP2, SH3BP4, SHANK2, SHROOM1, SIGIRR, SIK1, SINHCAF, SIPA1, SKAP1, SLA, SLC16A4, SLC23A1, SLC25A27, SLC29A4, SLC35B1, SLC35E2B, SLC35F5, SLC39A13, SLC4A3, SLC51B, SLC7A11, SLC7A5, SLC9A1, SLCO3A1, SLFN14, SNAI2, SNRPE, SNX9, SOD3, SORBS2, SORCS3, SP3, SP6, SPATA16, SPATA31D1, SPHK2, SPN, SPON2, SRRM2, SSBP3, SSTR3, ST3GAL1, ST3GAL6, ST8SIA2, STAM2, STK10, STK24, STMN2, STOX2, STRA6, STX2, SUCLG2, SYNPO, SYNPO2, SZRD1, TAFA3, TANK, TAPBP, TBC1D16, TBC1D21, TBX18, TBX2, TBX3, TBXA2R, TCAP, TCL1B, TEAD1, TEAD3, TENT4B, TESC, TEX19, TFAP4, TGIF1, TGOLN2, THBS1, THOC6, TIPIN, TLE4, TMBIM1, TMC6, TMEM160, TMEM161A, TMEM165, TMEM18, TMEM204, TMEM250, TMEM39A, TMEM45A, TMEM53, TMPRSS13, TNK2, TNS1, TNS3, TPRG1, TRAF5, TRAPPC3L, TREML1, TRIL, TRIM60, TRIML2, TRMT10C, TRMU, TRPV3, TSN, TSPAN9, TUBGCP5, TULP1, UACA, UBALD1, UBXN2B, UCK1, UHRF1, UNC93B1, UNCX, UPP1, USP12, USP24, VAMP3, VAPA, VARS1, VAV1, VAV2, VDAC1, VGLL4, VHL, VPS13D, VTI1B, VWA1, VWCE, VXN, WASF2, WFS1, WIPF1, WWC1, XPO6, YARS2, YKT6, ZBTB16, ZBTB18, ZBTB40, ZBTB48, ZBTB7A, ZC3H12D, ZC3H14, ZCCHC24, ZFP64, ZNF101, ZNF169, ZNF195, ZNF213, ZNF274, ZNF366, ZNF414, ZNF438, ZNF507, ZNF608, ZNF770, ZNF778
Column: pone.0128918.s005.xlsx-Ark1-genename
Caption: pass the hypo- or hyper-methylation thresholds are considered plausible biomarkers, resulting in 958 DMCs (**S3 Table**)  Differentially methylated CpGs containing a site for a methylation sensitive restriction enzyme (MSRE).DMCs were obtained by using strict filtering conditions thus 10 out of 10 MBC samples should be hypomethylated (β<0.25) and 10 out of 12 CVS samples hypermethylated (β>0.75), or vice versa. The table lists Illumina target ID, chromosome, Methylation level as mean β-value for maternal blood cells (MBC), mean β-value for Chorionic samples (CVS), gene name and site for methylation sensitive restriction enzyme (MSRE)(XLSX)  Click here for additional data file

Genes (27): ADPRHL1, CLDN17, COL4A1, COL6A2, EFNB2, F10, GTF2F2, HMSD, HSF2BP, ICOSLG, IFNAR2, IL17D, LMO7, LRCH1, MBP, MCF2L, MEDAG, MLNR, NFATC1, PARP4, PTTG1IP, RUNX1, SIK1, STK24, TGIF1, USP12, VAPA
Column: pone.0128918.pdf-0-Gene_name

Paper: PMC4521692
